Paper: PMC11297290
Source: Rummagene, which extracts columns of genes from supplementary tables. Genes are given as human symbols even where the study used another organism, and not in the table's order.

Column: 41467_2024_50486_MOESM13_ESM.xlsx-SupplementaryTable10-Unnamed_6
Genes (19): PICALM FYN CLU SNCA ABCA1 TARDBP VGF BIN1 PTK2B FUS CD33 APP SORL1 APOE ABCA7 RHBDF2 ANK1 MAPT TREM2
